Paper: PMC9762335
Gene lists read by software from the paper's tables and supplementary files (Rummagene). Names were converted to human gene symbols, whatever the organism studied; row order is not kept.

Column: cd-21-0410_supplementary_tables_suppst1.xlsx-Table_9-Supplementary_Table_9_Drug-mutation_association_pairs
Caption: 11 supplement tables  Click here for additional data file
Genes (17): ASXL1, CEBPA, DNMT3A, EZH2, FLT3, GATA2, IDH1, IDH2, JAK2, NPM1, NRAS, PTPN11, RUNX1, STAG2, TET2, U2AF1, WT1

Column: cd-21-0410_supplementary_tables_suppst1.xlsx-Table_9-Unnamed_11
Caption: 11 supplement tables  Click here for additional data file
Genes (11): ASXL1, CEBPA, EZH2, FLT3, GATA2, IDH1, NPM1, NRAS, STAG2, TET2, WT1

Column: cd-21-0410_supplementary_tables_suppst1.xlsx-Table_10-Supplementary_Table_10_Differentially_expressed_genes_for_FLT3_inhibitor_response; cd-21-0410_supplementary_tables_suppst1.xlsx-Table_10-Unnamed_1
Caption: 11 supplement tables  Click here for additional data file
Genes (53): ADAMTS7, ADGRG6, AMOTL1, AR, AREG, BMP8A, C5AR1, CD14, CD300A, CD300E, CHST15, CLNK, CNTNAP3, EIF4E3, EPPK1, FFAR2, FUT5, GDF7, GLRB, HK3, HNRNPLL, IL15, IRX5, ITGA2B, KCNE1, KLF2, KRT23, LILRB2, LRRK2, MIPOL1, MMP14, NCF1, NCR3LG1, OLFML2B, OSGIN1, PATJ, PLCH2, RAB11FIP5, RASSF8, SCGB3A1, SIGLEC10, SLC11A1, SLC27A6, SSTR2, SULF2, SYT2, SYTL4, TGM3, THSD7A, TNFSF12, TSPAN6, UNC5A, ZNF385D
